Paper: PMC8375600
Gene lists read by software from the paper's tables and supplementary files (Rummagene). Names were converted to human gene symbols, whatever the organism studied; row order is not kept.

Column: main.nxml--Gene
Caption: Primer listPPARaPPARGC1PPP3CaAkt1VEGFaIRS1HIF1aGPX1MMP2IGF1RMYH7FN1NPPATIMP1B2M
Genes (10): NPPA, GPX1, TIMP1, IRS1, PPARGC1A, B2M, MMP2, FN1, IGF1R, MYH7
